Paper: PMC6355829 (part 5 of 6)
Gene lists read by software from the paper's tables and supplementary files (Rummagene). Names were converted to human gene symbols, whatever the organism studied; row order is not kept.

Column: mmc5.xlsx-8_gProf_All_MesoII_STO_total-Unnamed_3
Genes (890): HSPA8, MCL1, TCERG1, RNF7, ATP5MK, LMO7, ZYX, MTG1, YDJC, ANKRD13D, SNU13, SPATA20, VCP, CAND1, EFNB2, NOP2, ARHGAP29, UQCRQ, PRKCSH, OSER1, STEAP1, TCP1, EIF4A3, ARHGEF2, HYOU1, FBXO5, EMD, PYCR1, CNOT1, BYSL, PSMC5, ENC1, WAC, SLC35B1, PNISR, DSG4, YLPM1, CALM2, USP8, GTF3A, WDR43, NOP16, RBBP7, ACADVL, SAP30BP, SSRP1, SPINT2, XPNPEP1, THAP7, UAP1, RPS2, SLC20A1, ALPP, PRMT5, BZW1, CASP2, GPS2, SRSF1, ZNF207, QTRT1, CANX, FIS1, TJAP1, TM4SF1, RPS27A, MORF4L1, FTSJ3, FTSJ1, PUM2, CBR1, PAGR1, FKBP11, IMP4, ARHGAP11A, ILF3, ILK, NDUFS3, RPL32, CLPP, MRPL28, MISP, SLC38A2, MEST, B2M, SERP1, SERPINB5, DDX56, SUPT7L, ERP29, CCNL1, POM121C, PES1, TMEM259, DCAF7, MAGOHB, MATR3, MAF1, KRT18, PRRC1, NELFCD, GTPBP4, RND3, RSRP1, PCSK7, TRIM28, ATF4, BIRC2, INO80E, MPDU1, SLC35F2, HERPUD1, RPL37, UCHL1, NDUFV3, HSPD1, EIF3H, NOP56, DDX41, FASN, CCT7, AKT1, NIP7, NBPF15, KIF22, MRPL15, PSMD4, GTF2F1, ABL1, RBM26, SBNO2, HNRNPA1, DNAJB6, MYBBP1A, SLK, RBM17, MTX1, EGLN1, ZNF384, ABHD17A, DMKN, SRP14, ATP6V0B, SERBP1, KHSRP, XRN2, PA2G4, VAPA, RPL21, CKB, PSMC1, FLNB, GID8, BMI1, MTCH1, EIF4A2, STOML2, ANXA5, PPIA, KLHL21, TNFRSF10B, MDH2, EIF4E2, PCGF3, NDUFS7, NAA50, NARS1, CHMP1A, RPS26, ACTL6A, UBE2G2, RPS12, AP3D1, HNRNPDL, ARHGDIA, CTCF, MFF, PUF60, ANKRD13A, CSRP1, NSUN5, VIM, IDH3B, RBM39, ZBED11, HSPH1, UPP1, HSPA5, ANXA1, PHB2, JTB, RGS2, PFN2, SRSF7, EXOSC2, DCXR, HSPA9, UNC119, ANXA2, SHMT2, NOC2L, TECR, CHTOP, MALSU1, VPS37B, CCNH, BAZ1A, CSNK1A1, RBM3, CSNK1D, NSUN2, AMOTL2, IFRD2, BTF3, TXNRD1, SRSF3, GPRC5A, E4F1, YRDC, FLII, NOL11, TIPARP, KPNA2, CNOT3, GPX4, MEF2D, UBE2Q1, MTA2, PAF1, KPNA4, CDC37, RPS21, U2AF1, LENG8, SAP18, PGAM5, TRMT112, PPP4C, HDLBP, LRRC59, KIF2C, NEK7, DCBLD2, H2AZ1, DHX15, ADM, BCLAF1, CCT4, ACTG1, DDX21, UBE2I, DDX39A, RNF181, CHMP2A, ETS2, CSNK2A2, PFDN1, SF3B3, G3BP2, DDIT3, EEF2, PNN, PRELID1, KIF23, CCT6A, NOLC1, ZNF593, BAG1, RPS27L, RRP12, TAF1C, PXN, SOD2, MRTO4, NDUFV1, SET, PPRC1, OSGEP, PRPF19, ELAC2, ERRFI1, GPATCH4, UBE2C, LTBR, EEF1D, PTGES3, MCM3, NUFIP2, CLPTM1L, SNRPB, POLR2G, MAK16, RPL31, OGT, G2E3, PSMD8, TARS1, UBXN1, ZWINT, TBXT, CCN1, PTP4A1, UBA52, MRPL20, PSMC3IP, KARS1, NFKB2, GPS1, PSMA4, SMARCE1, COPS3, RBMX, WDR82, GNAS, BICD2, CD151, LRPPRC, SAR1A, HMGCR, SF1, RPL18, AKR1B1, MAPRE1, CDK4, PCNA, GSPT1, PRCC, TMEM106C, RPL22L1, TPX2, LARP1, TGFBI, TACC3, MRPS11, YAP1, SRSF2, EIF3I, CSDE1, RPL30, ITPRID2, PRPF8, COMMD4, B4GALT5, PWP2, MRPS2, PNP, GLG1, SMARCD3, CTPS1, YTHDF2, TRIP10, EIF3F, SYNCRIP, BHLHE40, PELP1, NMD3, CCNK, NR4A1, F3, ATP2A2, NDUFA10, KRT8, LTA4H, TMED9, RPL5, UBL5, ZNF3, PSMA6, RPS6, NUMA1, CLTC, BANF1, MRPL52, CDK2, NUP62, CDC6, RUVBL2, DDX23, RPL12, RSL1D1, GRINA, NCAPD2, IFRD1, GUK1, ALYREF, FOSL1, RPS9, RPL26, RPL41, UFD1, PRPF4, EIF3G, TSC22D1, BMP4, ARF4, CHMP2B, DDX3Y, ARF1, MRPS35, PLK2, HECTD1, BCCIP, STRN3, ODC1, AP3M1, SNRNP200, ECI2, CCT5, RPS3, AZIN1, MRPL55, WIPF2, PITPNB, HNRNPH3, IRF2BP2, RAD21, FXR1, TOR1AIP2, SPAG5, C1QBP, UBE2R2, NCOA4, MAT2A, NOSIP, METTL17, PPIB, NUP153, NSA2, CDK10, EDC4, SNRPB2, RTN4, E2F4, EXOSC8, RPL10A, FLNC, RPS11, TNFAIP3, PFDN5, COPS5, PCBP2, NAMPT, BLTP2, CHEK1, UGCG, CD55, WDR75, CHORDC1, DCTN1, TES, FIBP, HSP90AB1, SRRM2, CPSF7, RPL24, PSMD2, BIRC5, PSMD11, MRPL51, CALR, SLAIN2, BUD31, RPLP1, FAM3C, MLX, RANBP1, EIF3B, MCM7, TOMM34, MCM2, PFDN2, DPF2, NUAK2, UBE2K, G3BP1, SSB, BCL9L, IPO7, FDFT1, NTMT1, IPO4, DNAJA1, ATP6V1D, RPS15, CAV2, DDX42, YBX3, SLC25A39, CNN2, MLF2, XBP1, TOP2A, SNX17, SLC3A2, TP53BP2, RRM2, KPNB1, VDAC2, SREK1, LDHB, NPM1, SOD1, S100A13, PSMD7, RPL28, AK2, SNRPG, RFWD3, ZC3H15, PDCD6, PTMA, PTGES2, TUBB4B, TNFAIP2, EZR, EIF3D, SMG5, PPP2CA, MRPS22, LRR1, NDUFV2, SNRPD1, EPHA2, TNFRSF21, PSMD14, RAD23A, TSFM, DKC1, ARHGAP5, EFHD2, FBXO9, NABP2, POLR2B, CALB1, HAX1, FBL, FANCG, PSMC6, HNRNPM, FBXW5, POLR1E, LMNA, XPO1, RAF1, STARD7, MANF, ALKBH2, HSD17B10, SUGP2, RHOT2, PSMD12, CNBP, RHEB, NFKBIA, IMPDH2, MED15, DUSP5, IVNS1ABP, BRIX1, DDX24, CCT2, EEF1A1, RPS7, NONO, CARS2, USF2, ACTB, HMG20B, RPL35, CCNA2, JMJD6, EPCAM, TIMM23, CRKL, BUB3, PSMA7, HNRNPC, RTRAF, RPS16, MYL6B, GFUS, SF3A3, CERS2, RPS20, LBR, STRN4, MARCHF6, SHC1, HIF1A, KRR1, SRRM1, SNW1, RPS4Y1, APEX1, CWC15, SRSF6, EHF, ACIN1, API5, EIF3A, MLEC, CFL1, SSR3, SUPT5H, ETF1, MGAT4B, THRAP3, COX4I1, TINAGL1, KIF5B, BAP1, BCL2L2-PABPN1, RPS14, RPS25, PSME2, RABGGTB, RPS15A, HDGF, UQCRB, PTBP1, HNRNPL, RAN, POLR2I, BZW2, SAV1, DNAJC15, EIF3E, RSL24D1, PAK1IP1, ILF2, EIF5, AURKB, CTDNEP1, WDR1, ADRM1, ENAH, PPIF, DDX55, RPS28, CEBPZ, PKM, ARL6IP4, ANAPC5, PIP5K1A, EIF6, CACYBP, EIF4B, RFK, CDCA8, WDR74, SNRNP70, ATXN2L, NUCLEOLIN, RPL13, COPB2, EIF4G2, GSTK1, CYCS, KLHL42, PAFAH1B2, CENPT, TMX2, RBM25, GAPDH, SS18, RPL37A, KLF5, RPL35A, RPS4X, ATP1B3, ABCE1, CNIH1, EIF3M, NAA40, NXF1, COASY, MYL6, CYTH2, EEF1B2, UBE2D3, DNTTIP2, MRPS18A, MKI67, CYBA, HGS, CDC5L, AP1G2, RPL7L1, MRPS30, CDK1, CREB3, CXCL8, NOB1, ATP6V1G1, TRA2B, COX16, DDX3X, MMADHC, RPL14, CDC20, SON, PGAM1, NRBP1, GTPBP2, HNRNPA2B1, UBE2T, POLE3, KRT7, FTH1, USP10, HMGN1, CDK5RAP3, GNL3, CDC42SE1, SRRT, EIF1AX, MCMBP, BAZ1B, CIRBP, U2AF2, RPN1, PRPF3, UHRF1, GNB2, ASPH, MT1E, DYNLL1, EWSR1, SLC25A11, PAWR, KRTCAP2, ID3, RPL19, DKK1, PATL1, PTP4A2, DCAF13, THBS1, PSMB4, KIF20A, EIF4G1, TGOLN2, PAIP1, NFE2L3, ZBTB35, RAB34, EIF4A1, FUS, NME1, PDIA3, ZNF24, CCNB1, CUTC, POLR2C, SDF2L1, HNRNPF, PABPC1, PSME3, RPL4, SRSF5, RPL13A, NOL6, EMC9, MBNL1, NACA, CAPN2, SERF2, FXR2, FBXO7, PPAN, MZT1, WBP11, TIMM17A, PLK1, ANLN, DNAJB11, CREBZF, AURKA, TMEM147, RPS19, FKBP2, RPS3A, VDAC3, TOP1, EIF5A, GRSF1, DDX5, METAP2, YWHAE, COPS2, AAMP, LY6K, EIF2B4, RAB1A, RNF126, STRAP, DDX17, KAT2A, PFKFB3, FKBP10, PDCD10, PFKL, CLK3, CAMLG, ESYT1, TSR1, TM9SF3, LAMB3, GNA12, TPT1, RPLP0, DNAJA2, SLC2A1, POLR1C, KDELR2, PLAU, ANKRD1, TAF1D, RPL7A, HRAS, RPL10, MET, SMAD5, CDK16, MAT2B, HSP90B1, HDAC1, SF3A2, CDH1, NUDT21, SMC3, CKAP2, RPL17, TUBA1B, SLC25A3, UBE2J1, EIF1, RBM8A, AUP1, GRAMD1B, SMARCC2, DRAP1, IST1, HNRNPK, NOM1, HNRNPH1, CD46, ZFAND5, RPL3, ZFAND1, STMN1, OLA1, CLK1, HNRNPU, EXOSC9, NUP155, ATP5MJ, YME1L1, DHX9, PRC1, MAP2K3, RPAIN, BCKDK, STT3A, SIK1, NAA15, SMURF2, PHF5A, PSMC4, RSRC2, SPTAN1, USP14, ACTR3, UBE2N, PPP2R2A, EMG1, PABPC4, SOCS2, PXMP2, TUFT1, BRMS1, NSD1, GNL2, PSMC2, MSANTD3, RPL9, RPL27A, DDX47, HMGN2, PTTG1, HARS1

Column: mmc8.xlsx-A5SS-geneSymbol
Caption: events are collected in Supplementary Table 2 and raw AS events are collected in **Supplementary Table 5**  Supplementary Table 5rMATS raw output
Genes (2208): APEX1, FAABTP, TENT4B, BACC1, MDH2, SOD2, CPNE1, UBAP2L, PSEN1, GTF3C1, MYO19, HEY1, DSN1, ZNF230, CCDC191, VMA12, ITGB1BP1, RPL12, CEP192, EEF1AKMT2, MIGA2, ITCH, NT5C, CIZ1, DNAJA4, OS9, CHD8, NARF, FARSA, GNPDA1, GPX3, ZNF266, REX1BD, CLSTN1, CHMP1A, PARK7, NUDT12, PARPBP, ADAM19, PLD3, PHPT1, CAPS2, R3HCC1, AMZ2, NCK1, PYROXD1, CDKN3, DHRS2, ZNF783, SNF8, SRSF2, BCAS3, PTPN4, MGAT4B, KANSL2, CCS, MSL1, KRT8, MPV17, KCTD18, STX16, CMTM4, ZNF664, TLE1, EIF1AD, FTSJ3, MIIP, MGST1, NME3, LPIN3, UBR3, EIF3M, UTP4, CDK7, RPS6KB2, WDR91, DOCK7, PRRG2, PRR5, TSR1, FUS, ELP5, NOL8, ARMC10, TTC5, SLC25A35, ALDH3B1, PROSER3, HMGN1, FAM91A1, FTSJ1, EPOR, EIF3L, DPAGT1, IPO4, PYROXD2, CCDC66, GGA3, KLK11, DDIAS, RBMS1, TSLIG1, CDK5RAP3, SDHB, TYW5, ARHGAP19, PUS7L, AADAT, COMTD1, AP1G2, ADAM11, BICDL2, TUBG1, PNP, PLXNB2, IFT81, PFDN5, EZH1, PSME1, GUSB, ZNF544, FAM81A, GEMIN8, PDE4DIP, CCDC57, LARP7, KRT7, MT1X, XPO5, TRAPPC4, CELF2, FAM133B, NEURL4, NR1H2, WDR3, CELSR2, MRPL24, NEK11, OTUB1, YAP1, NGLY1, AP5Z1, DHRS12, PHC2, UNKL, ZNF688, PKMYT1, FAT1, CERS5, CHD9, CDKN2AIP, EVA1C, SUN1, NOLC1, TECR, DLST, TBC1D10C, ZNF596, PES1, EFEMP1, GPRASP3, UROD, ZWINT, CPSF3, ZNF821, CD46, CEP164, MYD88, ABCB8, PPFIBP1, USP48, JKAMP, TNRC6A, IL17RB, TRMT1, TALDO1, MYBBP1A, CHD2, MRPL43, RFX5, PNKP, ZNF707, NHEJ1, PPP1CA, CCDC180, THOP1, NADK, TFR2, SHPRH, TPM1, PLPBP, U2AF2, CD99L2, AKR1E2, LYN, CTIF, CABIN1, MTMR2, BECN1, CCDC14, GOT2, MAPK12, SBDS, UFD1, ZNF598, METTL26, SLC7A7, CFAP69, TAX1BP1, SEMA4G, MAT2B, SGSM3, RPP14, SMPD1, TBC1D8, RAD9A, NXF1, SSR2, PFKL, ADGRG1, WDR18, ZNF280D, SALL4, PLK4, CBLB, METTL17, EXOSC10, IDUA, TCTN2, PLEKHA5, ITPR1, SARAF, NDUFB10, MOSPD1, OSBPL3, SH3D19, PDZD4, TNRC6C, TVP23B, RAD51AP1, CEP295, APOC1, HNF4A, ZNF202, CNOT12, WDR4, CANX, ITGA5, CHD3, PPIE, RIOK1, SNRPN, ARAP3, ALKBH6, STK25, TACC2, GET1, GPRC5C, CHCHD3, VRK3, SLC9A6, IVD, SETD6, SP100, SLC2A4, DDX27, TCF25, PCGF2, YDJC, STX5, RPL21, PARL, SSR3, ATP5PO, RPS15A, ATF7, TMEM208, CDK18, MBD4, PMPCB, OCEL1, SSH3, RDH11, CDK11A, MICAL2, PSMD9, YPEL5, BAIAP2, THBS3, AKR1A1, ERAL1, AUTS2, ZXDC, DOK3, FBLIM1, QTGAL, TARBP2, DGKA, TRIM24, PSMC3IP, EEF1G, ABCC3, GMIP, OGFOD1, SEC31A, PARP14, FASTKD4, INPP5B, ESPL1, UBR1, ACTL6A, RABGGTA, ENTPD4, PARP1, EXOG, SS18L1, C8orf76, UFM1, TEX9, ACAA1, DOCK5, PCMT1, MAEA, DBN1, CAPG, ZDHHC14, INTS4, IFI6, TRMT6, HERC1, CNTNAP3, RAB10, NDUFS1, TADA2A, XPO1, AOC2, HTRA2, NOC2L, MRPL2, FBXW5, CLUH, CES2, CARD19, HOOK2, CFL2, SNRNP70, SH3BP2, APBB3, PSRC1, TUBGCP6, HARS1, TMEM33, OLFM2, UMPS, VCPKMT, OGFOD2, NAGK, RHEBL1, ALDOA, POR, C18orf54, ARHGAP11A, HLCS, GPR108, ATPSCKMT, MTRF1L, PUDP, LIMD2, NLRP1, MORN2, USP32, NELFCD, COQ6, ILKAP, ECI1, HMG20A, MTA3, GFUS, STX4, BUD23, PRPSAP2, SERGEF, KDM2A, HNRNPM, RECQL4, S100A14, LAMA4, EXOSC2, ALG6, BEND7, NAA16, ATG4D, ZC3H18, PSMD1, MINK1, POLM, IRF2BP2, BIRC2, MEN1, ESRP2, NFRKB, B4GALT6, DYNC2I1, PUS7, DHX29, BRAT1, NABP1, DCTN2, SMARCD2, TMEM175, EZH2, CTTN, POGLUT1, TFG, MAN1B1, ACAD9, SUV39H2, FBXO27, FZR1, NADSYN1, NEBL, MGLL, THBS1, WDR46, CARMIL3, SLIRP, OVGP1, MED23, NEMP1, PHOSPHO2, HACL2, RAD52, DPF1, TDRKH, EPHA10, MUS81, MECR, EEF1D, MYL5, CCNDBP1, TUBGCP4, IDH3B, DBF4, POLR2I, ZKSCAN8, CEP162, ANKRD13D, MPP1, ADAM10, YJU2B, TMEM79, TMCO4, BRD1, BACE2, HSD3B7, EIF3F, PPP4R3A, GPS2, SPATA6, LEMD2, MGME1, ENY2, MRTFB, BAZ2A, NIT1, NOL3, FLAD1, DNM1L, CPLANE1, NAP1L1, NT5C2, DCUN1D1, DLK2, FAM219B, PRDM10, MAP3K12, NAA38, U2SURP, TXNDC9, NUB1, DHPS, SH3RF2, SUCLG1, RPLP0, CLDND1, RFC5, ST7, THUMPD2, JADE2, RHOT2, CYB5R5, CREB3, DENND4B, TRPT1, PPP1R7, FAM185A, C19orf47, NUBP2, HSF2BP, PNPLA6, PSMC6, MINDY2, AFMID, PCBP4, GMPPA, ABCD4, CUL7, NAA50, RELL2, ZNF195, MFF, SKIL, RPL17, CDC37, NUP35, SHF, BIRC5, UBE4A, ABHD11, BCL3, GPD2, PEX10, RGP1, NUP54, NPLOC4, RPL10A, NIT2, ZNF276, PIMREG, DUS1L, SCRN2, ANO9, SUOX, MLXIPL, SH2D5, CEP170, TMEM177, GGA2, STOX1, MTF2, SESTD1, RPS16, CPEB3, CYB5A, BRPF1, ATP13A2, NMRAL1, GOLGA3, OCIAD1, JMJD7-PLA2G4B, SEPTIN9, ST6GALNAC6, TRPM7, RAB17, CLEC16A, PPP1R37, BEST1, ZNF148, CDC42SE1, TCF7L2, GNPAT, ZMAT2, ZNF493, BCS1L, DDX19A, PPP1R1B, FAHD2A, IFRD2, VPS28, FIP1L1, ADGRF1, PLPP5, PNPT1, ZNF461, LRRK1, TMTC4, ZNF177, CCDC120, EIF3G, ATP11B, CDCA2, UBE2Z, RNF31, TEDC2, TDP1, CACTIN, HAUS4, PRP4K, RHOC, SH3BP1, SORBS3, USP7, FCF1, CEP95, CUL4A, RABGAP1L, ACTR1B, CMTR1, PKM, ROCK2, RREB1, NAA60, STPG1, ESPN, GNL3, RPL7L1, ELAC2, ITGA7, RPL26, ENTPD5, STUB1, FKBP1B, RPUSD4, TM9SF1, IP6K2, ARFIP2, SIRPA, RNF185, ALG13, NEIL2, SETDB1, SLC35B1, TMPRSS4, EXOC3, ELMOD3, COL27A1, CETN3, CENPK, DNAAF3, BLTP1, RRM1, ARL6IP4, USP54, PPP4C, SSRP1, SAAL1, TMBIM6, EIF2D, ZNF180, DLG1, EEF2K, TAF1D, ZFPL1, ZBTB44, PHRF1, ALS2CL, PLXNB1, VEZT, VDAC3, HMGA1, MCOLN3, POLR3C, CERS2, SLC9A5, DDX47, MARF1, YY1AP1, RBCK1, DMPK, KPTN, APEH, ORMDL1, SLU7, ANKZF1, PHC3, PLAU, PHF7, BOC, TAF1, SRRM1, KREMEN1, STK16, GOLGB1, RAB34, MYB, PRRC2C, RPL4, CHRD, SEC14L1, ZNF341, PSME3IP1, ZC3H7A, ZNF527, FPGT, KDM3A, TIMELESS, RALGDS, MRRF, TMEM218, SSBP4, MSLN, MAGOHB, IRAK4, AFG2B, CHCHD7, SUMO3, PTCD2, TACC1, LAMTOR4, MRPL55, SLC11A2, KLHDC4, ADCY9, DET1, ITGB4, ANAPC11, RWDD2B, LETMD1, TMEM259, ELF3, ARMH3, DEPDC1, EMP3, KRI1, UGGT1, NUP42, SLC26A6, BCLAF3, CINP, ATAD2B, KRT18, TRAIP, SS18, ACOX1, ARHGAP26, B4GALT4, HSF1, WWC1, IKBKB, APTX, PIGA, ATG4C, SLC17A9, NLE1, PML, CEP83, TBCD, ATG4B, ATG9A, ZSCAN25, PDCD2L, SDR39U1, CLSTN3, RPL7A, ACAA2, CC2D1B, WRAP53, FBXO21, NECAB3, POPDC3, ZCRB1, SNRPD3, SPTAN1, RPS3A, SLC44A2, INO80E, TMEM258, DVL2, BDH2, GLOD4, KAT2A, ENTR1, PRMT5, JTB, EIF3K, ZNF383, MAP3K3, IFT56, CNDP2, LMBR1L, INPP4A, NCOA2, SLC52A2, POLR1B, LMBR1, IFT22, ARIH2, SLC39A13, DDX11, FDXR, SURF2, ESYT3, GALT, STK36, AFAP1L2, MTRR, CDK10, ANKRD13B, ZNF7, HDHD2, BANP, CHEK1, FBXL19, RNF214, FHOD1, SPAG5, TBL2, MPI, CWC25, TMBIM4, GUK1, ARRB2, RAN, PIGH, PSMD11, SRRT, ADAMTSL5, ATXN2L, COPS3, EXO1, CTSB, ZMYM1, TOX4, SLC39A11, ANAPC15, TRRAP, ZNHIT1, CKAP2L, CLCN5, EIF4G1, GDPD3, SF1, PARP6, MICAL1, FERMT1, WWC2, PRKD2, ADAR, LIN37, CCNC, FANCA, RPL3, RBM39, PCCB, INTS10, TMEM134, MAN2A2, COPS6, TMEM126B, TSTD2, FXYD5, TBCB, PLEKHB2, NECAP2, ACCS, SMG9, AGBL5, MCM4, CDK5RAP2, SELENOH, PLEKHH2, PPOX, RTN2, MTX1, MNX1, NSUN4, MYCBP2, MITF, USP5, AKAP8L, FKBP10, PUM1, R3HDM4, TMEM245, PPIA, KNSTRN, PABPC1, RABGGTB, MPPE1, TMX1, ATG16L1, ABHD17A, NOSIP, MED12, RPP30, METTL8, YIF1A, PITRM1, NR3C1, SSNA1, CAPN10, CXXC1, GSTA4, DYNC1LI1, TSEN34, IQCB1, COQ7, GDA, MYO5C, NUDT16L1, GMPR2, CCNL2, NCOR2, ZMYM5, SGO1, NDUFA10, CHMP2B, SIRT6, RASA2, RNASEK, TTPAL, HDAC7, MYO15B, USP21, SEMA4B, FAM149B1, CDT1, CKB, SMARCD3, RRP8, IL4I1, CATSPER1, BPHL, PRMT1, TROAP, CRAMP1, TM7SF2, TESC, CPSF7, ITGA3, CREB3L4, GGA1, LARS1, ITFG2, ERBB2, TRIM5, NCAPG, NCKAP1, UNC45A, RAD51C, BTAF1, ALDH16A1, DBNDD2, MMP19, IL7, SLC6A9, GOSR1, ABCF3, ILF2, NSD2, ADPRM, GSTK1, DMAP1, DVL1, PSMA7, URI1, TRAPPC14, TTLL4, BCL9, SLC38A9, MAP3K4, LSS, CCNT2, USP16, TSN, TCEAL3, UBL5, TLE3, PYCR2, NDUFV2, FKBP2, CDC42SE2, EVPL, FAM219A, MLH1, GATD1, CCDC78, FCSK, CIBAR1, ABCA2, XPNPEP1, SEMA3B, POP5, ST3GAL4, MRPL9, GIGYF2, ZMYM3, MLKL, FECH, CIC, ABHD3, SMG1, NRP1, NPIPA1, MTHFSD, SCAPER, HEMK1, PNPO, FASTK, DUS4L, SAT2, SLC25A19, PIGO, CCNL1, PVR, TRMT10B, PIN1, OTUD5, PIDD1, AAMP, TFPI, TRIM3, NT5C3B, PTGES3, CCDC91, MICALL2, HDAC9, TASP1, PTPRE, MOK, ERI2, ANKRD42, FIGNL1, RNF126, ZNF101, LTBP4, TAF15, SND1, TTC19, P4HB, IL32, KPNA6, LAT2, ADAM15, APRT, IL1R2, ELP6, PAQR6, RPS11, RBM5, HEXA, RIPOR1, BAP1, SLC75A1, BCAR1, IDH3A, LIG1, PSMA4, CLASRP, RARS1, AMDHD2, TMEM161A, ING5, P4HA2, ANXA4, PSMD6, MAU2, KANK2, NDUFV1, TIRAP, POLR2F, SDCBP, PSEN2, RPS12, MYL6B, NOAZFP, FXR2, STAT2, MRPL52, DPH1, ANAPC5, LGMN, RLIG1, CD163L1, HELZ, RAP1B, TIA1, FAR1, SNX15, AP1G1, EIF5, IRF3, CCNQ, VIM, RMND1, ELMO3, FOXN3, ZNF839, CUL2, NCAPD2, PABPC4, SHISA5, WDR74, NPHP3, RPL18A, RFNG, WDR26, RIOK3, IREB2, KTN1, PRKG2, SH2D3A, RPL13A, LZTR1, NDUFB8, ANXA2, SLC29A1, RETSAT, PPP2R2D, ZBED11, SNX22, RAD51, TTC23, PECR, TRIM6, PRSS22, CLN6, NME6, TECPR1, SLC2A11, APLP2, HP1BP3, SLC5A6, AKR1B1, EEF1AKMT3, IMP4, NSUN5, UCHL1, OSBPL9, FANCL, RMND5B, THOC6, CYREN, GNB3, CLIP1, DDX55, ATP2C1, ZNF558, USP8, BCKDK, CALD1, INPP5K, THAP5, NCOR1, PPIH, STT3A, UBQLN1, MAPRE3, MZF1, SYVN1, LONP1, NMD3, CAND1, EIF6, RPUSD3, NFIB, SART3, HNRNPA1, CFAP410, TOP6BL, NFATC1, CALCOCO2, IMPDH1, PDLIM2, RUSC1, AKT2, XRRA1, IFTAP, BCL2L11, CWC15, GSTCD, EFTUD2, SRSF7, SDHC, KRIT1, GPAT4, SMAD5, SLFN11, PFKM, RCHY1, ZGPAT, SMIM22, VAMP4, ZHX3, NOL6, POLR2G, ITIH4, CCDC150, HAUS7, EMC4, MPHOSPH9, FHIP1B, PARP9, RSRP1, DMAC2, ABR, NDUFAF6, FGFR1, SAMD11, RFC2, NAPRT, BCL2L1, PLOD3, BRF1, DDX54, BAX, DDX52, ZSWIM8, ABCA5, GADD45B, DDX56, UQCRH, DRG2, RAI14, DPY30, SRSF1, COX4I1, NT5DC2, CLK4, BRD8, INTS14, ZNF232, ROGDI, MAGIX, MORC2, HMGN2, TRA2A, EEF1A1, HIPK1, ZMYND8, KIAA0586, PPME1, NUCLEOLIN, QTRT1, C12orf43, MAP4K4, RPS26, PNISR, YBX3, HMGN3, PCM1, NAE1, PNPLA4, IDH3G, RBIS, SCARB1, DFFB, COMMD6, RPL18, NDRG4, USF1, ZNF384, KHSRP, SLTM, PPFIA1, INTS11, ODF2, CYTH2, DCXR, FBXL12, NAA10, CDAN1, STK11IP, UBE2D4, ACTR6, PRC1, SLC12A7, ACO2, RNPS1, CNOT2, DNASE1, UPF1, NDUFS5, PRPS2, DPH2, DPP4, ATP5F1A, RPL13, PRPF40B, COQ8B, YBEY, NRBP2, FGFR4, RPL6, SLC25A37, SLC41A3, DCUN1D4, IFI35, PSMA6, UBE2N, ZNF695, CAMK2D, PLEKHG3, RPS19, RACK1, ARHGDIA, GAPDH, PTPRU, CTNND1, SPNS2, WAC, BABAM1, CIT, INO80B, ZSCAN9, ZMYND15, NSD3, ZNF160, HNRNPH1, LGALS3BP, RPS6KA4, MTA1, CARS1, USP37, RPS8, PTMA, NETO2, CIRBP, ADARB1, RAB7A, ITGB7, RSRC2, SPIDR, XPO7, TNFRSF10B, ZNF652, DCTN1, PCYT2, SAMD4A, PLRG1, PARD3, ZNF653, MID2, CSPP1, ERAP2, CRACR2A, ZCCHC17, GRK2, TANGO2, ATAD2, TP53BP1, ZC3H14, CNTROB, RAB5IF, ZNF592, THNSL1, DMKN, PPP2R2A, RAP1GDS1, SLC36A4, CARS2, ZNF528, GCFC2, ECSIT, GSTZ1, HAUS5, STX10, TRMT2B, GTF2H2C, MTCH1, LRRCC1, BPTF, PBK, NCOA3, TP53I3, TAF6, CSNK1G2, WDR90, RBM8A, METTL23, ACSF2, U2AF1, ZNF692, WDR35, MUTYH, HSD17B7, PTPA, MCMBP, MRPL11, NCBP3, SAFB2, LMNA, VCF2, ATP13A1, MTIF2, SPATA7, PDXK, HDLBP, CNOT6, DBNL, HYI, METTL3, PPP1R12A, SLC12A6, GAPVD1, U2AF1L4, E2F4, NCKIPSD, MAPK11, DPH7, FNTA, PDCD6, CDC25C, AFTPH, ARRDC1, HSP90B1, FAM114A2, GPS1, ITPA, ERBIN, GEMIN2, RPL41, RPS4X, SMC4, SMARCB1, KIAA1191, TMEM68, PDXDC1, PSMD4, TMSB15B, YIPF3, BRWD1, KBTBD2, ZNF791, EPS15L1, RPL35A, RPP25L, SSBP1, PSMC3, MAPK3, PLEKHG5, PNPLA8, DUS3L, ADH5, THOC2, PTBP1, PHB1, CCDC136, TMEM150A, TCTN1, ACADVL, INPP5J, LTBR, FXYD6, FIBP, GMFB, NFS1, PMS1, AUP1, RPSA, POLR2E, NEDD1, RUSF1, VWCE, MIA2, MORF4L1, SPEG, MIB2, MAN2C1, MTO1, TDG, ARMCX4, CAST, ATP8B3, KCNH1, RPL30, ZNF561, PLEKHH1, CLPTM1L, BRMS1, THOC5, DMAC2L, STARD4, DENND2C, PELP1, DCAF13, LDAH, RPUSD1, SLC25A45, TMEM161B, SLC22A17, UBE3D, PUM2, AQR, NCEH1, MTAP, SF3A2, HM13, CASP8, STK40, CALB1, GORASP2, MTARC1, HSCB, PASK, ISY1, WIPI2, R3HDM1, KLHL17, CNOT8, MRPL38, ANKRD23, PPP6R3, KIF2A, PRKAG1, CTBP1, CNKSR1, MTMR14, TRAF4, CCDC7, RMP64, DLG4, CABYR, ST3GAL3, TSPAN4, VIPR1, FAAH, SOCS7, NKTR, TOP3B, ISOC1, HPS5, ZNF24, HECTD4, CD151, VEGFA, MICALL1, GCDH, DPP3, RDH13, C1orf35, IFI27L1, SLC25A39, ZNF286A, PEX19, COA1, ZNF3, TMEM147, HYOU1, USP15, PQBP1, WIPF2, TTLL3, PARP2, MAPKAPK5, FMNL1, IBTK, ATP5MC1, TSPAN31, MRPS2, TFDP1, NSMF, GBP3, TCF7, FBXO3, PCNT, TPRKB, CAPN1, ZFAND2B, HNRNPH3, GPN3, ASB9, CFAP20DC, MVD, DNAJC19, FLNB, HEXD, ADISSP, NR2C1, BUD13, ACTG1, ATG13, ATP6AP1, GRINA, SMUG1, ITGB1, ZNF410, SLC50A1, MRPL21, ACRV1, GRHPR, CYB561A3, TGFBI, RGL3, RSKR, IL17RC, DECR2, ISYNA1, IMPA2, AURKA, RAB4B, ALPK1, TXNDC17, IRF9, NF2, PSMD13, CPM, FTCD, RNF25, ORC4, SLC4A7, UPP1, ENGASE, MPHOSPH6, ZBTB35, HUWE1, MLX, PGAP2, SPOCD1, RBM3, TCIRG1, EOGT, EML2, NTMT1, UPRT, LAS1L, NCDN, JPT1, RRP1, TTC31, RPL28, LRRC28, MDK, MLF2, ZDHHC4, SRC, ARPC1B, SPINT1, SEC11C, OSBPL1A, NUCB1, RB1CC1, PPP2R3C, LRSAM1, CDH1, KIFC3, PFAS, DDX46, DNAJC11, OSGEPL1, PLEKHG4, WNK1, TRAPPC11, BCL11A, BMI1, MIER1, SUMF2, NFAT5, NPEPPS, ZFYVE19, MFSD2A, TCF3, AP4M1, NLRC5, C5orf22, USP9X, TOM1, PTCD3, MKNK1, COQ8A, COMMD2, BLVRB, SNAP23, RNF187, TRAF2, ZZEF1, RNF167, RSL24D1, DNAH14, ZCWPW1, VDAC2, IMMT, CHLSN, RCC1, MDM2, ERGIC2, ARF1, EIF3D, KRABD3, ELOVL1, KDM5D, CLDN12, CHEK2, EIF4B, NME4, TRAPPC6A, HSD17B10, SNRPA, CHMP4A, CYRIB, MYO7A, ZC3H11A, EME1, NDRG2, DLGAP4, CEP41, CENPT, INTS1, SLC12A4, MRPS23, FXYD3, CENPN, KAT6B, CENPC, FLII, WDR55, EWSR1, SLC44A3, PACRGL, FBXL6, CENPH, STARD10, PIH1D1, SUPT7L, GYG1, KDM5C, TRAPPC6B, KAT6A, PAN2, DCAF11, COMMD4, CCDC24, CGREF1, CORO6, BMP4, PAXX, RNF145, CRK, TAF1C, TOP3A, PRKCSH, NOB1, ANKRD54, USP43, ZNF35, NAT9, TNS2, TRMT11, TMCO6, TMEM126A, PON2, CCNE1, RACGAP1, VPS29, CCNK, UCKL1, TM2D3, CCDC88A, ANGPT1, METTL4, LARP1, CNN2, ITPRID2, NAA25, RNF170, FSD1, MATCAP1, EIF4ENIF1, COX7C, HDAC3, PTPRK, PAXIP1, QTRT2, INTS6L, CRELD1, ETF1, ARHGEF40, NPEPL1, MYO1G, NKAPD1, CENATAC, RPL10, KHDRBS1, HSD17B4, SYMPK, HSPA9, CAMK2G, TRIM45, PRDM4, SLC37A4, SCNN1A, CCDC17, SSX2IP, FN3KRP, AKTIP, PLEC, TMEM106C, HAUS1, CD44, NXPE3, CEP120, CORO7, PAX6, CLTCL1, SMARCC2, ALG9, PAXBP1, CTDSP2, COX7A2, PBX4, LSM1, PRKRA, SNRPA1, FAM193A, MTRF1, ARHGAP22, REPS1, SFSWAP, P4HTM, FAM50A, NDUFS8, ZSCAN5A, ARID4A, AIRIM, TBC1D7, BKGD, TMEM128, ATG4A, CYB561, PLK3, BRCA1, SPRED3, MRPS22, ING4, PTK2, PCNX1, TMEM94, MRPL42, PLCD3, UBXN8, GRB7, BSCL2, DIMT1, RNPEP, RNF123, NDUFAF7, GRN, SLC25A3, TRNT1, RPAIN, FGFR2, XBP1, ERMAP, MATR3, CCDC74A, ERC1, OTULIN, ATXN2, ZACN, RBMS2, GAA, ANKRD36, LCMT1, ZNF221, MYL6, PI4KA, TMEM52, SLC2A6, IRF2, GON4L, SERHL2, ULK3, PAK4, TMEM230, MED15, PSTK, TBL3, BZW1, TMEM98, NPHP1, OSGEP, CAPRIN2, B4GALT3, GNG5, DVL3, NPRL2, PRPF39, TRIM7, DPM1, UBE2I, EXOSC1, SKP1, MMS19, GART, POMT2, RPS25, SH3YL1, IQCJ-SCHIP1, SPATA6L, CS, POP4, MPP2, DOC2A, ADGRG2, EME2, ZNF518A, PNPLA2, SRSF5, DEDD, WBP1, GPX4, SNRPE, RBM10, ZNF552, COPG1, LCLAT1, TUSC2, LMO3, EPB41L2, STAT6, POLL, CGRRF1, ASCC2, TIMM50, ATP5MG, ZNF30, BDNF, CARF, CDK16, CLCN7, TINAGL1, MSTO1, PLD2, PHKG2, CENPW, SLX9, KMT2C, STAT3, PHLDB1, FLOT2, MADD, LRRC49, WASHC5, UBE2D3, BACE1, CNOT4, DDX24, DDX5, TSPAN17, RNF13, PTPN13, TRIT1, POGZ, SLC25A1, HAX1, MRPS11, CFAP97, PIGT, CTSA, FAAP100, ANAPC4, NUP98, COMMD10, DNMT1, GANAB, ANKRD29, SUN2, ZNF740, PPIL2, CLMN, ADD1, SEC61G, CLIP4, FANCI, TMC4, HNRNPC, PCID2, LMLN, HECTD1, ADGRA3, RNF220, IZUMO4, ANKRD12, POLD3, NAA40, RRBP1, SNX11, PACS2, PEX1, KRTCAP2, STK38L, TMF1, KIF22, RPS2, ZFAND1, POLI, WDR83, ARL16, TNNT1, RNASET2, MRNIP, DGLUCY, NBPF3, PSME3, UIMC1, ASPSCR1, HPS1, HMBS, PTBP3, PHF5A, ADGRB2, RNF146, PHYH, GLTP, CAPN2, HUS1, BRSK1, MFSD11, PRMT7, NUDT1, EIF4G2, FBXO44, DALRD3, ASL, THAP9, MAPK8IP3, UBE2J2, GORASP1, SLC25A22, OGFOD3, USB1, SNX14, ETFRF1, STXBP2, INTS8, RPS3, SMIM29, TMEM145, ENSA, POLR3H, CSPG5, ARFGAP2, CES4A, TRIM69, SIDT2, LIN54, LTA4H, COQ10A, TKT, ALMS1, FNDC3A, DNAJC16, TMEM9, EIF2B5, SEPTIN10, GLDC, DEF8, SIGMAR1, LMF1, GATD3, CLIP2, PEA15, NUCB2, DGCR8, PPP1R9A, TENT5A, RAD50, CLCN6, PANK2, IMMP1L, DNAI4, LLGL1, CLPX, PLEKHH3, CDK20, SPAG4, COP1, DDX41, HMOX2, ALDH18A1, MYO18A, CLK3, DEDD2, EOLA1, HSPD1, SNX17, PPIF, TTC8, VDR, SMG7, CPEB2, CDCA5, ASIC1, GDAP1, NUSAP1, TTF2, ESAM, PIGG, SELENOW, GALE, KMT2A, WDR73, FHIP2B, TCEAL1, WBP2, AREL1, DDX51, CIAO3, PIEZO1, AMPD2, ECT2, BLTP2, SPATA20, FADS3, PHC1, EML6, STARD3, PTOV1, XPOT, PILRB, CEMIP, FBF1, NEDD4L, NDUFA13, HTR7, SYNGR1, DHRS13, CNOT1, TEAD2, DHRS7, ANKHD1, SHKBP1, SHMT2, DENND4C, THOC1, RAB3IP, NUMA1, MAD2L2, EMC1, COL16A1, DNAJC17, TLN2, FRMD6, FPGS, ASAP3, TPR, MYO9A, PCSK9, CTSL, PEX5, JMJD8, MCTS1, BZW2, CSTF1, NDC1, AACS, NME7, TRERF1, STRADA, TATDN1, C12orf57, CSAD, SLC8B1, RPS6KL1, BICD1, MBD1, ZNF229, ZNF76, LYSMD4, GABPB1, ANXA5, ZNF641, ATP6V1B2, TVP23C-CDRT4, STRN4, SLC4A11, BTN2A2, ROBO3, MKNK2, SREBF1, PLIN3, NLN, ZC3HAV1, APBA2, GTF2H1, NPL, SETD2, THOC7, BCR, DLG2, EOLA2, FRMD5, UBN1, N4BP2L2, MAP3K9, PLK2, ERCC8, MAPKAP1, DAP3, TFRC, CLN3, SCAMP3, PCNX4, FBXO38, RAB15, GTPBP4, PTPN18, PTK7, KLC1, RANBP3, POMT1, UBE2V1, DPP7, GSS, ANXA1, CHID1, NOP56, SMPD4, DAG1, CHTF18, RBBP5, NTAN1, SERF2, SH2B1, CNBP, LRCH3, DIS3L2, CHRNA10
